Source: Rummagene, which extracts columns of genes from supplementary tables. Genes are given as human symbols even where the study used another organism, and not in the table's order.

Genes (30): SPRR1B LY6G5C RCOR1 DSC2 DSG1 S100A7 NKAIN4 IMPA2 LGALS7B DSC3 KLK10 SFTPD KRT4 PRKAA1 SLC6A13 SPRR2G DCAF4 DSG3 CDCA7L IGFL2 KRT6A SRP68 UBE2NL XIAP ARHGEF6 LGALS7 ANXA2 GPSM2 RPAIN SCEL
Column: MOL2-16-4023-s001.xlsx-Table_S3-Table_S3_Annotation_information_of_30_RORGs; MOL2-16-4023-s001.xlsx-Table_S3-Unnamed_1
Caption: further calculated. For the annotation information of these 30 RORGs, please refer to Table **S3**  Table S3. Annotation information of 30 RORGs  Click here for additional data file

Genes (295): POU5F1 SETBP1 ZAP70 UCHL1 ANXA6 PVR MAP3K7 ECM1 ASPM NEFH EGR2 MGP CPXM2 SHANK2 MBNL2 DRAM1 ARHGDIB CCNB1 PYCR1 ACAP1 FOXC2 SKAP2 VWF CKAP2L CES1 COL4A1 PICK1 NRN1 FGF7 KIR2DS4 TGFB1I1 BLNK GPR75-ASB3 S100A8 SEMA3F SLC44A4 ACADS PALLD CALD1 SETD3 PCSK9 SPINK1 AKR1B1 EREG SDC4 CCDC80 FUCA1 COPS5 FBN2 OIP5 ZHX3 HDAC4 THBS4 PLA2G2A PKM USF1 ZNF195 GALR1 GPR15LG PSMB10 BATF FLRT2 VEGFA IRF5 NUP188 KRT8 C4orf46 SSTR5 ANLN TPST1 CSAG1 HSH2D FABP4 CARD11 WNT5A EGFL6 SLC45A3 NDUFAF3 TMEM185A NCAM1 HDAC7 PRSS2 TRIM27 MGST2 MYC DAB2 BAX AK3 NUP205 CTSG ZNF683 UBD FTO APEX2 RUNX1 FASTKD3 EDNRA CERCAM ANXA2 DUSP2 ADIPOQ HMGCR PTGER4 MSN MMP9 COMP SH3BP2 PTX3 IFNG MMP11 ACTA2 PLPPR4 TAGLN ALOX5 VIM TMPRSS11E CD3D GPC2 TXNIP SRC PXDNL JUN APOBEC3H GPC1 VCAN CDH1 LRRC59 AHNAK FCMR IGF1 MSX1 SORBS2 RBP7 IMPDH1 GNA12 ELN MMP1 HSPG2 ZC3H12A ERBB2 CALR NR2F6 ISG15 AGTR1 SPNS1 AXL PRRT2 COL6A2 PAM SEC31B HDAC1 IRF1 RGS4 IGFBP2 KPNA2 TNC BUB1B CCR9 DIAPH3 SLC16A3 FBP1 OAS1 KIF15 ZBTB16 IFIT3 ANPEP PLOD1 CD36 CTHRC1 CYP1B1 COXFA4L3 PDGFRA NSUN6 SERPINA10 ALDH1L1 CEBPG TLL1 FN1 FSTL1 PDE5A CD109 IL34 H1-2 LRP1 KDELR3 ZNF350 SUZ12 SULT1C2 ANXA1 EBF4 AEBP1 PAK2 CDK6 AR CACYBP EGFR NEFL SNCAIP CDC25B MTFR2 TNFAIP6 CPA3 HES1 FASN CDK1 ADAMTS9 FPR1 ICAM2 GALK1 HIP1R CCN1 APOL1 CIITA TPI1 CTSE SIGLEC6 GBP2 CKB BOC RASGRF2 ORM1 SCEL FANCD2 MAP1A CYTL1 OLR1 ALDOB NUP42 GBP4 RPL41 GNLY PROM1 LRP8 MLF1 BIRC5 SOSTDC1 SCG2 FGF11 PGF HS3ST1 ALDH1L2 CRTAC1 PF4 SLIT2 RASL12 YTHDF2 KANK4 KRT78 PDGFD ELF3 UBE2C COL5A1 FADS2 HSPB6 NEK1 DENND2D PYGB COL1A1 CHST6 PPY MYL9 KIF1A PPFIBP2 FBN1 POLR1H CACNA2D1 TRAF5 RAC3 SPP1 SLC2A3 CHPF CASP6 CERT1 PTHLH SUMO1 GSDMB OXTR LAMA2 IL10 IL17RD NAMPT RAD54L LGALS4 STC1 TAP1 P4HB IL7 COL18A1 STAT1 SALL4 FLNA MPPED2 GFPT2 TP53INP1 ATF6
Column: MOL2-16-4023-s003.xlsx-Sheet1-Unnamed_3
Caption: As illustrated in Table **S2**  Table S2. Details of 58 published signatures  Click here for additional data file

Genes (308): EREG CD36 SULT1C2 AKR1B1 C4orf46 CTSE HSH2D RELA RAD54L NSUN6 C1QTNF9B ABCB1 PPFIBP2 TMEM185A TLL1 AEBP1 TRAF5 GALK1 IMPDH1 KRT78 ANXA1 CPA3 APOL1 LRP8 PYCR1 EBF4 GALR1 MAD2L1 SRC MGP FPR1 IFIT3 CARD11 CPXM2 VIM TAGLN COL5A1 ASPM FN1 ZHX3 PTX3 SALL4 COL1A1 ADIPOQ PF4 GPR15LG SUZ12 GPC1 CCNB1 TRIM27 KDELR3 DUSP2 LGALS4 CIITA COL18A1 TPST1 DIAPH3 COL4A1 MBNL2 KRT8 ORM1 SLC2A3 MMP9 PAM TXNIP SEMA3F CD109 PDE5A LRRC59 SLIT2 CES1 CERCAM COMP TGFB1I1 IL34 FASN SDC4 AXL SORBS2 COXFA4L3 APOBEC3H CDKN1B CDK6 ZNF350 FLNA PFKFB1 CDK1 AGTR1 MMP1 SNCAIP SLC45A3 MPPED2 CALR POU5F1 FSTL1 HDAC1 PPY PSMB10 TP53INP1 PRKCA CTHRC1 TNFAIP6 ALDH1L2 NUP188 MTPN FOXO3 SPP1 THBS4 CASP6 USF1 ACTA2 FADS2 PRSS2 DAB2 CSAG1 KPNA2 ANXA2 SUMO1 RBP7 MGST2 SH3BP2 NRN1 CTSG LRP1 ADAMTS9 ACADS ATP6V0A1 WNT5A NR2F6 FBN1 HES1 OXTR GBP2 TNC PTGER4 FABP4 HS3ST1 FANCD2 ZNF683 PTHLH GNA12 SKAP2 IL17RD KIR2DS4 HSPB6 TAP1 COL6A2 AHNAK BIRC5 ISG15 IGF1 CCND1 CALD1 BOC PALLD PKM EGFL6 FBP1 P4HB BUB1B RASGRF2 HIP1R UBD SCG2 CD3D FBN2 CYTL1 OAS1 KIF15 ARHGDIB IGFBP2 ZBTB16 GFPT2 MAP3K7 AK3 S100A8 RAC3 ANPEP CACYBP VCAN ANLN PLA2G2A POLR1H CCDC33 ERBB2 NDUFAF3 PDGFD MTFR2 BAX H1-2 APEX2 MSX1 HDAC4 ATF6 YTHDF2 SHANK2 CACNA2D1 TPI1 KANK4 PYGB NEK1 TMPRSS11E CDC25B PROM1 BLNK PVR ZC3H12A NUP42 IRF1 PDGFRA TP53 GSDMB EGFR EGR2 MYL9 SERPINA10 CKB CCN1 ANXA6 CHST6 SPNS1 MMP11 FUCA1 DENND2D OIP5 SCEL CDH1 SEC31B ALDH1L1 CCR9 IFNG CHPF BATF PICK1 UBE2C BAZ1B CCDC80 GBP4 CEBPG FLRT2 PLOD1 PXDNL ALOX5 ACAP1 MAP1A OLR1 BECN1 UCHL1 SETBP1 RASL12 JUN PGF FGF7 RUNX1 SOSTDC1 SIGLEC6 FASTKD3 HDAC7 STC1 RPL41 SPINK1 KIF1A STAT1 HMGCR MYC CERT1 GNLY ICAM2 ALDOB CKAP2L DRAM1 NUP205 FOXC2 VWF SLC16A3 PCSK9 NEFL SLC44A4 ZNF195 ECM1 IL10 MSN CRTAC1 FTO SSTR5 PAK2 RGS4 ELN VEGFA LAMA2 IRF5 PLPPR4 NEFH SETD3 CYP1B1 IL7 FCMR MLF1 NAMPT HSPG2 NCAM1 ZAP70 ELF3 EDNRA COPS5 AR GPC2 FGF11
Column: MOL2-16-4023-s003.xlsx-Sheet1-Unnamed_5
Caption: As illustrated in Table **S2**  Table S2. Details of 58 published signatures  Click here for additional data file

Paper: PMC9718116
